Paper: PMC9985868
Source: Rummagene, which extracts columns of genes from supplementary tables. Genes are given as human symbols even where the study used another organism, and not in the table's order.

Column: 12877_2023_3854_MOESM1_ESM.docx-2-Closed_Genes
Caption: admission (hospital primary and secondary), and death records (death primary and contributory): dementia (Data-Field 42,0**1**)  Additional file 1: Supplementary Methods. Polygenic risk score (PRS). Supplementary Table 1. Codes used in the UK Biobank study to identify dementia cases. Supplementary Table 2. Information on laxative types. Supplementary Table 3. Single nucleotide polymorphisms (SNPs) applied to generate the polygenetic risk score for dementia. Supplementary Table 4. Proportional hazards assumption test. Supplementary Table 5. Association between genetic susceptibility and the risk of dementia. Supplementary Table 6. Incidence rates per 1000 person-years of dementia for laxative use and non-use groups. Supplementary Table 7. Hazards ratios (HRs) and 95% confidence interval (CIs) of dementia by joint exposures of laxatives use and genetic predisposition after excluding first 2 years incidence of dementia or death during follow-up. Supplementary Table 8. Hazards ratios (HRs) and 95% confidence interval (CIs) of dementia by joint exposures of laxatives use and genetic predisposition after excluding participants with major prior diseases (e.g., heart disease, stroke, diabetes, and cancer) at baseline. Supplementary Table 9. Association of laxatives use with incidence of dementia: results from competing risk models. Supplementary Table 10. Association of laxatives use with incidence of dementia when restricting to 0–5, 6–10, and 10+ years of follow-up. Supplementary Table 11. Association of detail laxative types with incidence of dementia. Supplementary Table 12. Association of laxative dosage with incidence of dementia. Supplementary Fig. 1. Standardized mean differences (SMD) before and after matching. Supplementary Fig. 2. The risk of incidence of dementia according to genetic risk
Genes (23): NME8, CR1, ABCA7, FERMT2, BIN1, PTK2B, CASS4, ACE, CD2AP, ABI3, CELF1, EPHA1, CLU, SLC24A4, PICALM, MEF2C, MS4A2, APOE, IQCK, ZCWPW1, PLCG2, TREM2, ADAM10
